Paper: PMC10192293
Gene lists read by software from the paper's tables and supplementary files (Rummagene). Names were converted to human gene symbols, whatever the organism studied; row order is not kept.

Column: v1.xml-Table_1-Gene_protein_when_different_name
Genes (47): CHIT1 IL22 FLOT1 DSG1 CCL8 TNFRSF1B CX3CR1 CARD9 TLR9 TLR2 CXCR1 IL10 CR1 DEFB1 TLR3 CXCR2 PSMB8 NLRP3 TLR6 SP110 NOS2 TLR1 IL12B CXCL10 TLR5 TLR4 IL4 CD58 STAT1 VAV3 FCGR2A THBS4 CCL5 TNFRSF1A NOD2 CD82 PTX3 CXCL8 TNF S100B TAGAP FCGR2B PRKCH IL15 PLG CALM1 IFNG
